Paper: PMC8961980
Gene lists read by software from the paper's tables and supplementary files (Rummagene). Names were converted to human gene symbols, whatever the organism studied; row order is not kept.

Column: Table6.xlsx-Male_Infertility_Genes-Mapped_gene
Caption: Click here for additional data file
Genes (6): CLASP2 CRACR2A HLA-DRA PDE3A PLCH2 SOX5
